Source: Rummagene, which extracts columns of genes from supplementary tables. Genes are given as human symbols even where the study used another organism, and not in the table's order.

Genes (13): MT-ND4, MT-CYB, MT-CO1, MT-ND4L, MT-ATP8, MT-CO3, MT-ND1, MT-ATP6, MT-ND2, MT-ND3, MT-CO2, MT-ND5, MT-ND6
Column: 12864_2026_12534_MOESM1_ESM.xlsx-Table_S2-Unnamed_1; 12864_2026_12534_MOESM1_ESM.xlsx-Table_S4-Table_S4_Saturation_substitution_tests_for_PCGs_and_rRNAs_of_mitogenomes_of_species_used_in_phylogeny

Paper: PMC12892450
